Source: Rummagene, which extracts columns of genes from supplementary tables. Genes are given as human symbols even where the study used another organism, and not in the table's order.

Genes (6): ICAM1 IL10RB IL17F IL4 NT5E TNFSF10
Column: biology-14-01017.nxml-Table_2-Target

Paper: PMC12383428
